Source: Rummagene, which extracts columns of genes from supplementary tables. Genes are given as human symbols even where the study used another organism, and not in the table's order.

Genes (5): TH, PTGS2, SLC6A3, HMOX1, TLR4
Column: biomedicines-10-02929.nxml--Name
Caption: administration. All antibodies (primary and secondary) used in the present study are shown in (**Table 1**)  List of antibodies used for Western blot and Immunofluorescence analysisTHDATα-synucleinTLR4p-NFκBNrf2HO-1COX-2β-Actin

Paper: PMC9687839
